Paper: PMC12358297 (part 2 of 2)
Gene lists read by software from the paper's tables and supplementary files (Rummagene). Names were converted to human gene symbols, whatever the organism studied; row order is not kept.

Column: 41388_2025_3481_MOESM3_ESM.xlsx-S8_CUT_Tag_assay_in_Lu134A-Unnamed_2
Genes (661): AAAS, ABCA7, ABCF3, ABHD12, ABHD13, ACBD3, ACBD4, ACER2, ACER3, ACOT11, ACP2, ACSF2, ACSF3, ACTC1, ACY1, ADAMTS2, ADCY7, ADGRB2, ADGRG1, ADPRHL1, AGAP3, AGPAT2, AHDC1, AIPL1, AIRE, AKR1A1, AKT2, ALOX5AP, AMACR, ANGPT1, ANGPTL7, ANKEF1, ANKK1, ANKLE1, ANKRD13A, ANO10, AP3M1, APIP, AQP11, ARID1A, ARID3B, ARRB1, ARRDC2, ARSG, ASF1A, ASTN2, ATAD2, ATG4C, ATOH8, ATP2B3, ATP2C1, ATP5PF, ATP6V0A2, ATP6V0C, ATXN7L1, AXIN2, B3GLCT, B3GNT2, B4GAT1, B9D2, BAG3, BAHCC1, BANF2, BBS9, BCAR1, BCL11A, BCL7A, BCOR, BCR, BEGAIN, BLM, BLMH, BOD1, BRME1, C10orf105, C11orf68, C11orf71, C11orf87, C1GALT1C1, C1orf74, C22orf39, C4orf17, C5orf15, C6, C7orf33, C8orf82, C9orf43, C9orf78, CACUL1, CADPS, CALCOCO2, CAMK2G, CAPZA2, CARM1, CARTPT, CASD1, CC2D1A, CCDC149, CCDC177, CCDC197, CCDC33, CCDC40, CCDC71L, CCDC83, CCDC88B, CCM2, CCM2L, CCNC, CCNQ, CCNY, CD180, CD5, CD82, CDC16, CDC42BPG, CDC45, CDC50A, CDC5L, CDH12, CDH15, CDK18, CDK2AP1, CDK5RAP3, CEP164, CEP72, CERKL, CFAP20, CFAP298, CFAP298-TCP10L, CFLAR, CHDH, CHMP7, CHRM4, CHRNA3, CHRNB4, CIMIP6, CINP, CLDN5, CLMP, CLSTN1, CMTM6, CNBD2, CNP, CNTF, CNTN1, CNTN2, COL18A1, COL4A3, COL9A2, COL9A3, COQ2, CORO1C, CORO2B, CORO7, CORO7-PAM16, COX8A, CPA2, CPNE7, CPTP, CRIP2, CRYBG3, CRYZ, CSF1, CSF3R, CST7, CTR9, CXCL14, CYP2W1, DCDC1, DCT, DDA1, DDX41, DEDD2, DENND3, DEPP1, DGLUCY, DHTKD1, DMGDH, DMRT3, DNAI7, DNAJC5B, DPF3, DPH3, DRD2, DST, DTX1, DUSP15, E2F7, EBF3, ECE1, EDAR, EEF1D, EEF2K, EFNB2, EIF4G2, EIF5, ELF4, ELL2, EME1, ENDOD1, ENG, ENO3, ENOX1, ENPP5, EPAS1, EPHA8, ERBB4, ERICH2, ERMAP, ESRRB, ETAA1, ETV1, ETV5, EZR, FAM185A, FBXL16, FBXL18, FCGRT, FGD2, FLRT1, FNTA, FOXP4, FPGT, FPGT-TNNI3K, FREY1, FRMPD1, FTO, FUOM, FUT4, FXYD2, FXYD3, G6PC3, GAB3, GABPA, GADD45A, GALNT17, GCDH, GEM, GEMIN8, GHRHR, GINS4, GLCE, GLI1, GLI2, GLT8D2, GLUL, GMFB, GNA15, GNG5, GNG8, GPATCH2L, GPR12, GPR37, GPRC5A, GPRC5C, GRIN2C, GRK2, GSG1, GSG1L, GSTO2, GTF2A1, GTF2I, GUCY1B1, HAAO, HACD2, HCFC2, HDGFL1, HEPACAM2, HEYL, HGFAC, HGS, HIC1, HIGD1A, HIRA, HMG20A, HOMER1, HPN, HRAS, HS3ST3B1, HS6ST1, HSD11B2, HSD3B7, HSF2BP, ID3, IDNK, IFFO2, IFNLR1, IFT140, IGF2, IGFBPL1, INF2, INHBE, INSIG1, INSRR, INTS11, IQSEC3, IRAK2, IRF7, ITPK1, ITPRIP, ITSN2, IZUMO3, JAKMIP3, JAZF1, JCAD, JDP2, JPH1, JUNB, JUP, KAT6B, KAT7, KBTBD4, KCND3, KCNJ5, KCNK16, KCNMA1, KCNS2, KIAA0586, KIAA1328, KIF16B, KIF21B, KIF26B, KIF5C, KISS1R, KLF13, KLF4, KLHDC3, KLHDC8A, KLHL29, KRT80, KRTAP10-3, LAPTM4B, LETMD1, LGI2, LHFPL3, LIN52, LIX1, LMAN1, LMNA, LMO1, LMTK1, LMX1A, LONRF3, LPAR1, LRP11, LRRC10B, LRRC20, LRRC4, LRRC47, LRRC7, LRRFIP1, LRTM2, LY6H, LYSET, LZTS1, MAPK8, MAPT, MARCHF4, MAT2B, MDFI, MEA1, MED16, MEF2A, MEGF6, MEIS2, MEX3B, MFAP4, MGLL, MICU3, MIF, MMP2, MOAP1, MORN1, MORN3, MRM1, MRPL22, MRPS10, MUC4, MYBL2, MYCBPAP, MYL7, MYLK3, MYO18A, MYOF, NAA16, NANOS1, NCLN, NCMAP, NCS1, NDEL1, NDUFA7, NDUFS3, NEBL, NEUROD2, NEUROD4, NFAM1, NHLH2, NIBAN2, NINJ1, NIPAL3, NKAIN1, NKX6-2, NKX6-3, NPNT, NPTX2, NRCAM, NRL, NRSN1, NSMCE1, NTNG2, NXPH3, OAZ2, OLFM1, OLFM4, OVOL2, OXCT1, OXNAD1, P2RX1, PACRG, PACRGL, PAMR1, PAQR3, PARS2, PAX4, PCDH1, PCDH8, PDE2A, PDHX, PDLIM2, PDZD2, PEF1, PEX10, PEX2, PGBDF, PGLS, PHACTR4, PHLDB1, PIEZO1, PIK3AP1, PKIA, PKIB, PLAC8, PLCH2, PLEKHG3, PMEPA1, POLE3, POLE4, POLR2C, PPARA, PPP1R15B, PPP1R3B, PPP2R5E, PRKN, PRR13, PSMA6, PSMC1, PSPH, PTGES, PTGFRN, PTK7, PTPN1, PTPRK, PYCR1, PYCR2, PYGL, RAB26, RAB39A, RAI1, RALGAPA2, RAMP1, RAPGEF1, RASSF3, RBM7, RCOR2, RD3, RECK, RER1, RERE, RGS2, RGS3, RIOK2, RIOK3, RNF141, RNF182, RNF24, RNPEP, ROR2, RPA1, RPGRIP1L, RPL32, RPL3L, RPP25, RPRM, RPS26, RPS28, RRP1B, RSRC1, RTN4, RTN4R, RWDD1, S100A11, S100A6, SACK1A, SACK1D, SARDH, SBK2, SCARB1, SCNN1B, SCRN2, SEC61B, SELENON, SEPTIN10, SERPINB1, SERPINE1, SF3A3, SFTPB, SHF, SHKBP1, SHROOM1, SIGIRR, SIVA1, SKAP2, SLC17A9, SLC18A2, SLC19A2, SLC22A23, SLC2A1, SLC35F2, SLC38A10, SLC39A11, SLC5A5, SLC9A1, SMAD3, SMIM29, SNAP25, SNPH, SNRPA1, SNTN, SNX11, SORBS2, SORCS2, SPART, SPDEF, SPINK4, SPOCD1, SPTBN4, SQOR, SQSTM1, SRCIN1, SRSF8, SSTR5, STARD13, STING1, STK32C, STKLD1, STPG3, STRA6, STRN, STX1A, STYX, SUN2, SUSD2, SVBP, SYN3, SYNGR4, SYPL1, TAB2, TAB3, TAMALIN, TATDN2, TBC1D2, TBCB, TBX1, TCERG1, TECPR2, TECR, TENT5C, TGFA, TGFB1, TGFB1I1, TGM2, TH, TIMM9, TIMP4, TINAGL1, TKT, TLE3, TLE4, TLL1, TM6SF2, TMED3, TMEM114, TMEM120B, TMEM130, TMEM132E, TMEM150C, TMEM164, TMEM201, TMEM222, TMEM278, TMEM63C, TMEM87B, TMEM9B, TMIGD2, TMTC4, TNFRSF14, TNFRSF18, TNRC6B, TOR4A, TOX2, TOX3, TP53INP1, TPPP3, TPRG1L, TRABD2B, TRERF1, TRPV3, TSC22D2, TSHR, TSPAN18, TTC7B, TTLL1, TTLL11, TUBB, TYW3, UBE2T, UBIAD1, UBQLN1, UFD1, ULK1, UNC5A, USB1, USE1, USF3, USP1, UXT, VGLL4, VPS13C, VPS50, VSX2, VTN, WDR86, WHAMM, WNT11, XRCC1, ZBTB10, ZBTB7B, ZC3H10, ZFAND3, ZFHX3, ZFPM1, ZIC2, ZMYM3, ZNF274, ZNF326, ZNF579, ZNF622, ZNF627, ZNF655, ZNF778, ZSWIM4

Column: 41388_2025_3481_MOESM3_ESM.xlsx-S8_CUT_Tag_assay_in_Lu134A-Unnamed_3
Genes (538): ABHD8, ABR, ACE, ACTG1, ACTL7B, ADA, ADAM8, ADAMTS14, ADAMTS18, ADCK1, ADIRF, ADORA2A, AFAP1, AKAP10, AKAP9, AKT1, ALDH3B1, ALLC, ALS2CL, ALX4, AMFR, AMOTL2, ANGPTL2, ANKRD33, ANXA2, ANXA2R, AP3S1, APEH, ARFGAP3, ARHGAP22, ARHGAP23, ARHGEF10L, ARID3A, ARK2N, ASS1, ATAD3A, ATG101, ATG4D, ATP2A3, ATP6AP2, ATP6V0B, ATP6V1B2, ATP8A1, ATPAF2, ATRN, B3GALT5, B9D1, BAALC, BAIAP2, BARX1, BARX2, BCAT2, BCL2L1, BHLHE23, BIRC3, BRAT1, BSND, BTBD17, BTBD3, BUD13, C11orf24, C12orf42, C12orf57, C13orf46, C14orf132, C14orf180, C16orf86, C17orf113, C1QA, C1orf159, C20orf144, C3orf22, CABLES2, CABP7, CACHD1, CACNA1A, CACNA1B, CACNA1H, CACNA2D1, CADM1, CAMK2B, CAPRIN2, CASZ1, CBFA2T2, CBFA2T3, CCDC159, CCDC167, CCDC182, CCDC24, CCDC85C, CCDC88C, CCDC90B, CCR7, CD300A, CD40, CDCA2, CDH22, CDK5R1, CDKAL1, CDKN1A, CELF3, CELF4, CEP170B, CGRRF1, CHD6, CHD7, CHGA, CHST12, CHST7, CHST8, CIBAR2, CIC, CIMIP2C, CLBA1, CLIC3, CLXN, CNPY3, COIL, COMP, CORO2A, COX5A, CPA1, CPLX2, CPVL, CRACDL, CRB2, CRHR1, CRHR2, CRISPLD2, CRTC1, CSRP1, CTNND2, CUEDC1, CXCR6, CYB5R1, CYBA, CYBC1, CYP7B1, DACT2, DBH, DBNL, DCAF4, DCUN1D3, DDX20, DGKZ, DIPK1B, DLG5, DLK1, DLL4, DLX4, DMAC2, DNAAF10, DNAJC7, DNASE1L2, DOK7, DPF1, DPM2, DSCAML1, DUSP10, DUSP8, E2F1, E2F2, EDN2, EEIG1, ELAVL2, ELF3, ELN, EMX1, ENDOV, ENTPD8, EPHB2, EQTN, EVPL, FA2H, FAM110A, FAM120B, FAM163B, FAM174B, FAM222A, FBXL7, FBXW11, FLVCR1, FOXJ3, FOXK1, FOXO6, FRAS1, FRMD1, FSCN2, FZR1, GAA, GCK, GET4, GGT6, GHRH, GINS2, GNA12, GPRC5B, GRAMD4, GRB7, GREP1, GRIA1, GRIK3, GRIK4, GRM4, GSE1, GSPT1, HEMK1, HES5, HIF1A, HIF3A, HMCN2, HMOX1, HPCA, HTRA1, HYPK, ID1, ID4, IER2, IER5, IER5L, INSM1, INSYN2A, IP6K3, IQANK1, IQSEC1, IRAK1BP1, ISL2, ITPA, JAG2, KAZN, KCNC4, KCNK3, KCNK9, KCNN2, KCNN3, KCTD21, KDM4B, KIF19, KLK3, KRTAP10-9, KRTAP9-3, KSR1, LAMC3, LCN15, LDLRAP1, LEP, LFNG, LHX3, LIFR, LIN7B, LINGO1, LMX1B, LRRC15, LRRC26, LRRC42, LRRN4, LURAP1L, LYRM1, MACROD1, MAD1L1, MADCAM1, MAFA, MAML3, MAP1B, MAP6, MARCHF10, MAVS, MBD1, MBLAC2, MBOAT1, MCCC1, MCRIP1, MEAK7, MED9, MEF2D, MET, MEX3D, MGST3, MICALL2, MID1IP1, MINDY2, MKRN1, MLX, MNT, MPP3, MPRIP, MRPL11, MRPL37, MRPS23, MSANTD1, MTCL1, MTCL2, MTSS2, MTURN, MUC5B, MUC8, MVB12B, MXD3, MYBBP1A, MYMK, MYO18B, MYRF, MYT1, NACC2, NAGK, NAGS, NARS2, NBPF1, NCOA2, NCOR2, NDUFA10, NDUFAF8, NDUFB11, NDUFS8, NECTIN1, NEUROD1, NFIB, NFIC, NFIX, NGB, NHERF4, NMD3, NMNAT3, NOTCH1, NPDC1, NRARP, NRXN1, NRXN3, NUAK1, NUDT14, NXPH4, OCEL1, OGFOD2, OGG1, OSBPL3, OTULINL, PACSIN1, PADI3, PAM16, PANK4, PARVA, PELI2, PEMT, PGAP1, PGBD5, PGM2L1, PHC2, PHIP, PIDD1, PIP5K1C, PIPOX, PKNOX2, PLCB4, PLEKHB1, PLN, PLPP2, PLXNB2, PLXND1, PNO1, PNPLA7, POLD4, POLI, POLR1A, POLR2L, POLR3G, POR, POU2AF1, PPIF, PPP1R26, PPP1R37, PRKAG2, PRKCZ, PRMT2IP, PRR15L, PRR20G, PRSS55, PSAPL1, PSMB2, PTPRF, PTPRJ, PYGB, QSOX2, RAB11A, RABGAP1L, RABGGTA, RAD23B, RALGDS, RALGPS1, RAP2B, RASA3, RASD1, RASD2, RBFOX3, RBM10, REPIN1, RFX1, RGMB, RHBDF1, RHBDL1, RIN1, RIPOR2, RNF19A, RNF220, RP1L1, RPL38, RPS6KA4, RPTOR, RSPH14, RTL6, RUNX1T1, RXRA, S100A7A, SACK1F, SACK1G, SCX, SEC11C, SECTM1, SEMA4B, SERPINB8, SERPINF1, SETBP1, SETD1B, SH3TC1, SHB, SIPA1L3, SIRPA, SLAMF8, SLC18A1, SLC25A34, SLC25A48, SLC29A3, SLC37A4, SLC38A12, SLC38A6, SLC47A2, SLC6A17, SMAD2, SMARCA2, SMIM1, SMIM41, SMOC2, SNTA1, SOHLH1, SOX13, SOX4, SPMIP1, SPOUT1, SPTBN2, SREBF1, SRM, SRRM3, SSR1, STARD10, STEAP3, SULT2B1, SUN1, SYCE2, SYNE3, SYNGR3, SYNJ2, SYT13, SYTL3, TACC3, TARDBP, TBC1D12, TBC1D22B, TBXA2R, TCIRG1, TERF1, TEX22, TFB1M, TFEB, TFF3, THRA, TIGD2, TIMM22, TLE1, TMEM115, TMEM129, TMEM178B, TMEM184B, TMEM242, TMEM45B, TMEM52, TNFRSF25, TNR, TOB1, TOM1L2, TOR2A, TP53I11, TP73, TPCN1, TPRA1, TPRG1, TPRN, TPSD1, TRAF4, TRAPPC11, TRAPPC3, TRIO, TRIT1, TSNARE1, TSPAN4, TSPEAR, TTC39B, TWSG1, TXNDC5, UCHL1, UGCG, UGT3A2, UNCX, UQCC2, USP20, USP35, UVSSA, VASN, VAV2, VGF, VPS18, VPS28, VWA1, WASF2, WNT4, WNT7B, WNT9A, XRCC2, XRN2, YJU2B, YKT6, ZC3H12C, ZC3H3, ZC3H7A, ZDHHC14, ZMAT4, ZNF557, ZNF57, ZNF750, ZSCAN25

Column: 41388_2025_3481_MOESM3_ESM.xlsx-S9_ASCL1-regulated_genes-Unnamed_1
Genes (275): ACSS1, ACTR1A, ADGRG1, ADI1, ADM, AMIGO3, ANKLE1, ANKRD23, APC2, ARHGAP23, ARHGEF17, ARTN, ARX, ASCL1, ASPHD2, ATG13, ATP6V0E1, AUNIP, BAD, BPNT1, BTBD17, BUB1B-PAK6, C11orf24, C11orf96, C1orf210, C2CD4A, C6orf52, CACNG4, CAPN15, CAPNS1, CCDC88B, CCN1, CDIPT, CDK18, CEACAM21, CELF5, CHMP4B, CHST13, CHSY1, CKM, CLPSL2, CORO7-PAM16, CRISPLD2, CTDSPL, CXCL14, CXCL17, CYCS, DAGLA, DEXI, DLL3, DLL4, DLX5, DMXL1, EBAG9, EEIG1, ENTPD2, ENTPD8, EPHB2, ESPN, ESRRA, EVPL, EVPLL, EYA2, F12, F8A2, FAM167B, FAM222A, FBLIM1, FEM1A, FGF9, FLNC, FSTL3, FXYD7, GADD45B, GADD45G, GAGE2E, GCK, GIT1, GLIS2, GLRX5, GNG3, GNG8, GOLGA7, GPR153, GPRC5B, GRIN2D, GRK5, GTSE1, H1-2, H2AC13, H2AC14, H2AC15, H2AC16, H2AC19, H2AC25, H2AC6, H2AC7, H2BC12, H2BC12L, H2BC13, H2BC17, H2BC18, H2BC21, H2BC26, H2BC5, H3C10, H3C12, H4C15, H4C4, H4C8, HES1, HES2, HES5, HES6, HES7, HOXD1, HS3ST6, HSF2BP, IL1RAP, INPPL1, INSM1, IPO5, IQSEC2, IRF7, ISCA2, ISG15, ITPRIP, JUP, KIF26A, KRT15, KRT9, LAD1, LCLAT1, LENG9, LHX8, LMNB2, LRRC23, LRRC73, LRRN4, LTB, MAB21L4, MAFA, MAGED4B, MAL2, MAPK3, MAPRE1, METTL9, MFAP4, MICOS10-NBL1, MMP11, MRPS24, NAGS, NCOR2, NEUROD1, NEUROG2, NGFR, NKX1-2, NKX2-8, NOL12, NPPA, NPTX2, NR0B2, NR1D1, NUDT17, PACSIN1, PADI2, PAK4, PANO1, PCDHB11, PCP4, PCYT1B, PDE2A, PEX10, PGAM2, PIAS3, PIGS, PIK3R2, PIP4K2B, PLEKHG2, PLEKHG5, PLPP1, POU3F1, PPARD, PPDPF, PRICKLE1, PRKAR2B, PRR36, PSKH1, PTGER1, RAB19, RAI14, RAMP2, RARRES2, RAVER1, RBM38, REC8, RHOQ, RIPPLY3, RITA1, RNASET2, RNF183, RNF44, RPH3AL, RPL36A-HNRNPH2, RPS15, SACK1A, SACK1E, SBK1, SENP3, SERPINH1, SFXN3, SH2D3A, SH2D5, SLC10A4, SLC25A34, SLC31A2, SLC35E1, SLC37A1, SLC44A1, SMCO4, SMPD1, SNCB, SOHLH1, SOWAHA, SOX4, SPATA25, SPINK2, SPOCK2, SRPRA, SSBP3, STIMATE-MUSTN1, SULT2B1, SYBU, SYCE2, SYN1, SYNGR4, TAMALIN, TCAP, TCIRG1, TENT5B, TERT, TFF3, TGFBRAP1, TIMP2, TLN1, TMEM115, TMEM125, TMEM176B, TMEM200A, TMEM200C, TMEM201, TMEM216, TMEM25, TNF, TNFRSF25, TOX2, TP53RK, TTC22, UBE2L6, UFSP1, UNCX, VASP, WNT10A, YDJC, YKT6, ZDHHC1, ZMIZ2, ZNF213, ZNF215, ZNF358, ZNF362, ZNF689, ZNF703, ZP3, ZSWIM3

Column: 41388_2025_3481_MOESM3_ESM.xlsx-S10_RNA-seq_in_Lu134A_cells-Unnamed_1
Genes (208): ABCC8, ADAMTS13, ADGRG2, AK4, ALDOC, ALPL, ANKRD63, APCDD1, ASB2, ATP1B2, B3GAT2, B4GALNT4, BARX1, BBC3, BCL11A, BNIP3, C11orf87, C1QL4, C1QTNF1, C1QTNF4, C1QTNF8, C2orf72, CACNA1G, CBLN1, CDRT4, CEACAM1, CFAP96, CKM, CNNM1, COL12A1, COL22A1, COL28A1, COL8A2, COXFA4L2, CPNE4, CPNE5, CPPED1, CRTAC1, CUX2, CUZD1, CXCR4, CYP26A1, DACT1, DACT2, DCX, DDIT4, DNAH11, EBF4, ECEL1, EEF1AKMT4-ECE2, EFEMP2, EFNA4, EGR4, EN1, EVX2, FABP3, FAM162A, FAXDC2, FGF11, FGF13, FKBP1B, FRMPD4, FSCN1, FXYD7, GAL3ST3, GBX2, GLI2, GPC3, GSDMD, H2AC15, H2BC26, H4C11, HCN2, HES2, HK2, HRH3, IGF2, IGFBP5, IKZF3, INSRR, IQGAP2, IRF4, IRX6, JPH4, KCNIP1, KCNIP4, KCNJ11, KCNJ6, KCNQ3, KCNQ4, KCNRG, KISS1R, KLC3, KLHDC7A, LBH, LHX1, LRATD1, LSAMP, LYNX1, LYPD1, MAF, MAPT, MEIS3, MGAT3, MMP10, MN1, MPST, MYT1L, NAT16, NDRG1, NEDD9, NEFL, NEK6, NKX6-1, NPIPA7, NRN1, NWD1, NXPH4, OAZ3, OSBPL5, OTUB2, P4HA1, PALM, PARP11, PCDHA13, PCDHB7, PCP2, PCP4, PDE4C, PDE6A, PDK1, PDLIM2, PFKFB3, PFKFB4, PGAM2, PHYHIP, PI3, PKNOX2, PLPPR3, PNCK, PNMA8C, PNPLA5, PPP1R1B, PPP1R3C, PRR15L, PRRX1, PRSS27, PTPRE, PTX3, PYCARD, PYDC1, RGS11, RHBDL3, RHCE, RND2, ROBO3, RP1L1, RPH3A, RXRG, SALL4, SAPCD1, SAXO4, SCGB1D2, SCNN1B, SCRT1, SCRT2, SH2D2A, SHE, SHH, SIX5, SLC12A7, SLC16A3, SLC24A4, SLC25A48, SLC4A10, SLC67A1, SLC6A3, SLITRK1, SMOX, SNTB1, SOCS2, SORBS3, SRMS, ST6GAL2, STC2, STX1B, SULF2, SV2B, SYT15B, TBR1, TBX2, TBXT, TDRP, TGFBR3L, THY1, TMCC3, TMEM163, TNFSF12, TRIM54, UTP14C, VEGFA, VIM, VSTM2L, VWA2, WFDC2, WNT16, ZMAT4, ZNF257

Column: 41388_2025_3481_MOESM3_ESM.xlsx-S10_RNA-seq_in_Lu134A_cells-Unnamed_2
Genes (215): ADCY8, ADGRF1, ADIRF, AHRR, AJUBA, AKR1C2, AKR1C3, ALK, ANKFN1, ANKRD22, ANXA1, APOD, AQP3, ARHGAP11A-SCG5, ARHGAP23, B3GNT3, BDKRB1, BDKRB2, BICDL2, BMP3, C1orf116, CAPN8, CCNJL, CD109, CD44, CDH15, CDK6, CEACAM5, CFAP184, CGNL1, CHRNA3, CHRNB4, CHST13, CILP, CLDN1, CLEC7A, CLIC5, CLU, CNTD1, COL16A1, COL18A1, COL19A1, COL5A2, COMP, CORO7-PAM16, COTL1, CPT1A, CPVL, CRHBP, CRLF1, CSGALNACT1, CTRL, CYP1A1, CYP1B1, DSC1, DSG1, DUOX1, DUOXA1, DUSP4, DUSP5, DUSP6, DYSF, EGR1, EHF, EIF3CL, ELK3, EMILIN2, EMP1, EPHA2, ETV4, ETV5, F3, FBXL7, FERMT2, FERMT3, FOSL1, FOXN1, GABBR1, GABRD, GDA, GLP1R, GPAT3, GPR3, GRHL3, GRM5, GSTP1, HACD4, HMOX1, HSPE1-MOB4, IFFO2, IGSF10, IRAK2, ITGB4, ITPRID1, KCNF1, KCNJ5, KCNK1, KCTD12, KIF26B, KIFC3, KLF1, KRT1, KRT18, KRT36, KRT7, KRT80, KRT84, LAMB3, LAMC2, LDAF1, LGALS3, LHX8, LY6G6C, MAGED4B, MALL, MAN1A1, MERTK, METRNL, MGAM2, MISP, MLIP, MMRN2, MOXD1, MSLN, MSX2, MYADML2, MYH14, MYO10, NCCRP1, NEB, NECTIN2, NECTIN4, NEUROD2, NFATC2, NHLH2, NHSL2, NID2, NLGN1, NRTN, NTN3, NTNG2, NTS, OPRK1, OSGIN1, OSR2, P2RY1, PAPSS2, PCDH17, PCDHGA2, PDE2A, PGLYRP3, PHEX, PKP1, PLAU, PLPP2, PLXNA2, PODNL1, POPDC3, PPBP, PROCR, PTGS2, PTPRU, RAB26, RASD2, RASGRP3, RASSF6, RGPD6, RGS4, RUNX1, S100A16, S100Z, SACK1E, SASH1, SCEL, SH2D3A, SH3TC1, SHISA2, SLC16A12, SLC18A3, SLC1A5, SLC22A31, SLC30A10, SMAD3, SMIM11, SMIM5, SOHLH1, SOX3, SPAG17, SPDYE2B, SPINK5, SPINK7, SPRR1B, SPRR2D, SPRR3, SPRY4, SYT2, TEAD3, TEC, TGFA, TGFB3, TMEM255B, TMEM40, TMPRSS13, TOX, TPK1, TRIM29, TSSK3, UNC13D, VANGL2, VEGFC, VSIG8, VWCE, WNT10A, XKRX, ZNF285

Column: 41388_2025_3481_MOESM3_ESM.xlsx-S11_Enhancers-Unnamed_1
Genes (780): ABHD11, ABR, ACD, ACOT7, ACSS1, ACTG1, ACTL10, ACTR3C, ADGRG1, ADIRF, ADRA2C, AGAP3, AHDC1, AKT1S1, ALDH3A1, ALS2CL, AMER3, ANAPC2, ANGPTL2, ANKRD13D, ANKRD65, ANP32B, ANXA2R, AOPEP, APMAP, APOM, ARAP1, ARHGAP23, ARHGDIA, ARHGEF10L, ARHGEF16, ARID1A, ARID1B, ARL8A, ASCL1, ASIC3, ASPNAT, ATF4, ATG16L2, ATL3, ATP1B1, ATP2A3, ATP6AP1, ATP6V0B, ATPSCKMT, B4GALT2, B4GAT1, BACE1, BAG6, BAHD1, BASP1, BCL2L1, BCL9L, BCOR, BEGAIN, BHLHA15, BHLHE40, BMPER, BRD2, BRD9, BRMS1, BSCL2, BSND, BSX, BTBD2, C12orf57, C14orf132, C14orf180, C15orf62, C16orf86, C20orf144, C2CD2L, C6orf120, C6orf136, C6orf47, C6orf62, C8orf82, CACNA1H, CALM1, CAMK2B, CAMKK1, CAPG, CAPN1, CARMIL2, CASZ1, CBX8, CCDC167, CCDC182, CCDC187, CCDC24, CCDC33, CCDC85C, CCDC88C, CCL28, CCNE2, CCNL2, CCR10, CCT5, CD63, CD82, CDC20, CDC25B, CDC42BPG, CDH22, CDIN1, CDK13, CDK18, CDK2AP2, CDK5, CDK5R1, CDK5R2, CDKN1A, CDKN1B, CDKN2A, CDKN2C, CEBPA, CELF4, CELSR1, CELSR2, CEND1, CENPB, CEP57, CFAP99, CFL1, CHAF1A, CHD3, CHD5, CHGA, CHMP2A, CHRAC1, CHRM4, CHST13, CHST14, CIBAR2, CIC, CIDEB, CIRBP, CKB, CLDN3, CLDN4, CLK3, CLPTM1L, CLSTN1, CMBL, CNIH2, CNOT12, CNTNAP1, COQ8B, CORO1B, CPA1, CPLANE1, CPLANE2, CPLX2, CREBZF, CRIP1, CRIP2, CRYBA2, CSF1, CSNK2B, CSRP1, CST7, CTBP1, CTBP2, CTNNBIP1, CUEDC1, CUL1, CUTA, CXXC5, CYB561, CYBA, CYRIB, DACT2, DALRD3, DAXX, DBNDD1, DDR1, DDRGK1, DDX20, DDX56, DEK, DENND11, DENND3, DGKZ, DHRS11, DHRS12, DLG3, DLGAP4, DLX3, DLX4, DLX5, DLX6, DMTN, DNAAF2, DNAJB12, DNAJC4, DNMT3A, DOK7, DPAGT1, DPF1, DPH2, DPM3, DRC4, DUSP26, DUSP8, DYNLT1, E2F2, E2F4, EEF1A2, EEIG1, EFHD2, EFNA1, EFNA4, EFNB1, EGR1, ELK4, ELMO3, ELN, ELOVL1, EMG1, EML3, ENKD1, ENO3, EPHB4, EPN3, ERF, ERI3, ESRP1, EXOC2, EXOC3, EXOC3L1, FAAP20, FADS1, FADS2, FAF1, FAM110A, FAM120B, FAM174B, FAM174C, FAM50A, FAM76B, FANCA, FASTK, FAU, FEN1, FGD2, FGF17, FHIP2B, FIZ1, FKBP2, FLRT1, FNBP4, FOXA1, FOXG1, FOXO6, FREY1, FRMD1, FRMD8, FTH1, FXYD2, FXYD3, FXYD6, FXYD6-FXYD2, G6PC3, G6PD, GADD45A, GBA2, GCHFR, GCK, GDF11, GDI1, GINS2, GJC2, GLI2, GNAS, GNG3, GNG4, GOLPH3, GPANK1, GPR153, GPR37L1, GPRC5C, GPT, GPX2, GREP1, GRIK3, GRIK4, GRIN2C, GRIN2D, GRK2, GRM4, GSE1, GSK3A, GTF2IRD1, GUK1, GZF1, H3-3A, HCFC1, HDAC10, HDGF, HES3, HMGA1, HNRNPF, HOOK3, HR, HS6ST1, HSD17B8, HSPA8, IBA57, ICE1, ICMT, ID2, ID3, ID4, IER5, IFI30, IGSF9, IGSF9B, IKBKG, IL17C, IL17RC, IL17RE, IMPDH2, INF2, ING1, INPPL1, INSM1, IPO13, IPO5, IQSEC1, IRAK1, IRF2BP2, IRF2BPL, IRS2, ISL2, ISYNA1, ITPK1, ITPKB, ITPKC, JUNB, KCND3, KCNH2, KCNIP3, KCNK3, KCNT1, KDELR1, KDM2A, KDM4C, KIF26A, KLC2, KLF13, KLF3, KLHL29, KLHL35, KMT2E, KRT15, KRT17, KRT19, LAGE3, LARGE2, LBX2, LDB1, LDLRAP1, LETM1, LETM2, LFNG, LGR6, LHX2, LHX3, LIFR, LIMK1, LMBRD2, LMNA, LOXL1, LPCAT1, LPIN1, LRFN4, LRP10, LRP11, LRP5, LRRC14, LRRC15, LRRC24, LRRC41, LRRC61, LRRFIP1, LRRN2, LRTM2, LSR, LTB4R, LTB4R2, LTC4S, LURAP1, LZTS2, MAD1L1, MAFG, MAML3, MAP7D1, MAP7D2, MAPK12, MAPK13, MARCHF6, MATCAP1, MBD3, MCRIP2, MDH2, MDK, MEF2D, MEGF6, MELTF, MEPCE, MEST, METTL27, MEX3D, MGAT4B, MKNK1, MKNK2, MLLT1, MLPH, MRM1, MRPL12, MRPL18, MRPL20, MRPL24, MRPL36, MRPL37, MRPL49, MSMP, MTA2, MTCL1, MTCL2, MTFR1L, MTSS2, MTX1, MUS81, MYBL2, MYL3, MYRF, MYT1, NACC2, NADK, NADK2, NAP1L4, NAV1, NCOR2, NCS1, NDOR1, NDST1, NDUFAF3, NDUFS6, NECAB3, NECTIN1, NFIC, NFKBIA, NHERF1, NIBAN2, NICOL1, NIM1K, NINJ1, NIPBL, NKAIN1, NKX2-1, NMNAT2, NNT, NPHP4, NPTX1, NR4A2, NRM, NRN1, NSD2, NSD3, NSMAF, NSMF, NSUN2, NTN3, NUDT18, NUDT22, OLFM1, ORAI1, OTULIN, OVOL2, P4HB, P4HTM, PACSIN1, PADI3, PAIP1, PANX1, PAQR4, PARD6A, PATZ1, PAX5, PAXIP1, PCDH1, PCED1A, PCGF1, PCGF2, PCMTD1, PDRG1, PEDS1, PEDS1-UBE2V1, PER1, PEX16, PFDN6, PFN1, PGPEP1L, PHB2, PHF1, PHF12, PHF2, PHLDA3, PIK3R2, PIM1, PIPOX, PITPNM1, PKMYT1, PKP1, PLCB3, PLCG1, PLEKHG2, PLEKHG3, PLEKHH3, PLXNA2, PLXND1, PMEPA1, PNKP, PODXL, POMGNT1, POU2AF2, POU2AF3, PPDPF, PPIA, PPOX, PPP1R14B, PPP1R18, PPP1R35, PPP6R3, PPRC1, PPT2, PRDM10, PRLR, PRMT2IP, PROM2, PRP4K, PRPF6, PRRT1, PRSS55, PSMA6, PSMA7, PSMB3, PSRC1, PTCH1, PTH1R, PTMA, PTOV1, PTPN6, PTPRCAP, PTPRF, PTPRJ, PWWP2B, PYCR1, PYGB, RAB11FIP4, RAB15, RAB1B, RAI1, RALGDS, RANBP9, RASA3, RASD1, RBFOX3, RBM38, RCE1, RD3, RECQL4, REEP2, REEP4, REM2, RFX2, RGL2, RGP1, RGS16, RHOF, RIN1, RING1, RNF167, RNF170, RNF220, ROM1, RORC, RPL38, RPS19BP1, RPS6KA4, RPS6KB2, RTN3, RTN4RL1, RXRA, RXRB, SACK1G, SCYL1, SDC1, SDC4, SELENON, SEMA5A, SETD1B, SEZ6, SGMS1, SH3BP2, SH3GL1, SH3TC1, SHB, SHF, SIRPA, SIX3, SKP2, SLBP, SLC10A3, SLC25A11, SLC25A22, SLC25A29, SLC25A45, SLC29A3, SLC2A1, SLC33A2, SLC35H1, SLC39A13, SLC39A7, SLC47A2, SLC4A2, SLC50A1, SLC9A1, SMC5, SMIM29, SMOC1, SNX33, SOD2, SOHLH1, SOX11, SOX13, SOX4, SPATA20, SPDEF, SPEF1, SPIRE2, SPTBN2, SRC, SRCIN1, SRD5A1, SREBF1, SS18L1, SSBP4, SSH3, SSNA1, SSRP1, ST3GAL4, STARD10, STEAP3, STK35, STRA6, STYXL1, SUN2, SYK, SYTL3, SYVN1, TACC3, TAF10, TAGLN2, TAPBP, TBC1D17, TBC1D24, TCP1, TECPR1, TEDC2, TENT4A, TENT5B, TESC, TEX22, TEX44, TFAP2A, TFEB, THBS3, TKT, TM7SF2, TMED4, TMEM129, TMEM151A, TMEM164, TMEM179, TMEM187, TMEM203, TMEM250, TMEM253, TMEM258, TMEM267, TMEM278, TMEM61, TMEM63C, TMEM88, TMIE, TMUB1, TNRC18, TOB1, TOR3A, TP53I11, TP53INP2, TP73, TPCN1, TPP1, TPRN, TRAPPC3, TRAPPC9, TRIB1, TRIM28, TRIM47, TRIO, TRIP13, TRMT61A, TRMT9B, TRPT1, TSKU, TSPAN1, TSPAN14, TSPAN9, TSSC4, TTC39A, TTC6, TTLL10, TUBB2B, TUBGCP6, TUNAR, TUT1, TXNDC5, UBE2M, UBE2V1, UBL4A, UNC5A, UNC5B, UQCRH, USF2, USP2, USP21, VAMP2, VEGFB, VPS16, VPS37C, VSIG8, WDR27, WDR46, WDR6, WDR90, WNT4, WNT7B, WRAP73, WRNIP1, XKR7, YIF1A, YKT6, YWHAZ, ZBTB1, ZBTB22, ZBTB25, ZBTB7B, ZBTB7C, ZC3H12A, ZC3H3, ZC3H4, ZCWPW1, ZDHHC14, ZFAND5, ZFP36, ZFPM1, ZFYVE28, ZIC2, ZMYND8, ZNF219, ZNF292, ZNF512B, ZNF524, ZNF580, ZNF581, ZNF865, ZNHIT2

Column: 41388_2025_3481_MOESM3_ESM.xlsx-S12_SE-associated_genes-Unnamed_1
Genes (15): ASCL1, ELF3, FOXA1, FOXA2, MYC, MYCL, NEUROD1, NEUROD2, NEUROD4, NHLH1, NHLH2, NKX2-1, PROX1, SOX1, SOX2

Column: 41388_2025_3481_MOESM3_ESM.xlsx-S14_Target_genes_of_miR-139-5p-Unnamed_1
Genes (252): AAK1, ADCYAP1R1, AEBP2, AFF3, AGO3, AGPS, AKIRIN2, ANK2, ANKRD50, AP1S2, AP3M1, APLP2, ARL15, ARRDC3, ASF1A, ASH1L, ATAD1, ATG4D, ATL2, ATP11A, ATP2B2, ATP7A, ATRX, AZIN1, BAZ2A, BAZ2B, BBX, BICD2, BLOC1S5, BMPR1A, CACNA2D1, CAMK2D, CAND1, CANX, CCT5, CDH20, CDK6, CDS2, CECR2, CHD9, CLYBL, CNIH1, CSNK1G1, CSRNP2, CTDSPL2, CTNNB1, CTTNBP2NL, CUL3, DCAF12, DCBLD2, DCC, DDX3X, DENR, DHX15, DMD, DNM3, DPY30, DPYSL5, DTX3, EBF1, ECE1, EDC3, EIF4B, EIF4G2, ELAVL2, ELOVL5, ELP4, ERN1, EYA3, FAM110B, FAM168A, FAM76B, FBN2, FBXO28, FMR1, FOXO1, FOXP1, FUBP3, FZD3, GABRA3, GALNT13, GALNT3, GALNT7, GDE1, GDI2, GLCCI1, GLG1, GNB1, GOT2, GPR37, HDX, HIPK1, HMGCR, HNRNPF, HNRNPU, HS2ST1, IGF1R, INO80D, IQCJ-SCHIP1, ITGB8, KAT6A, KAT6B, KBTBD2, KBTBD8, KCND3, KCTD12, KDM3B, KDM6B, KIAA1549, KIF13A, KIF3A, KLF7, KLHL23, KLHL28, KPNA4, KTN1, LANCL3, LARP4B, LCOR, LHX1, LMO4, LRFN5, LRP12, LRRN3, LSAMP, MAP2, MAPK8, MBNL1, MCFD2, MDGA2, MEIS2, MEX3A, MEX3B, MGA, MGAT4A, MIER3, MORN4, MPND, MRPS25, MTMR2, MYCBP, MYLK, NDRG4, NEGR1, NFAT5, NFIA, NFIB, NME7, NOTCH1, NPTX1, NR5A2, NXPH1, OTUD7B, PBXIP1, PCF11, PDE4D, PFDN6, PGGT1B, PGM2L1, PHF6, PIEZO1, PITPNA, PLXNC1, PMP22, PPARGC1A, PRDM15, PRKD3, PROSER1, PRP4K, PSME4, PTAR1, PTPN4, PTPRD, PTPRJ, PURB, RAB18, RAP1B, RASGEF1B, REV1, RFX7, RLIM, RNF11, ROCK1, ROCK2, RTF1, SCAPER, SCHIP1, SCN3A, SESN3, SLC23A2, SLC25A16, SLC25A3, SOCS2, SPCS3, SPOCK1, SPRED1, SRSF1, SRSF10, SSX2IP, STRBP, STT3B, STX7, STXBP5L, SV2A, SYT14, TAF13, TAOK1, TCF12, TCF4, TET2, TGIF1, THBS1, TIA1, TM9SF4, TMCC1, TMED10, TMED7, TMEM107, TMF1, TNIK, TNPO1, TOP1, TOX, TPD52, TRAF3, TSC22D2, TSPAN14, TSPAN3, TSPAN5, TXLNG, U2SURP, UBE2E3, UBR3, UHMK1, USP13, USP24, USP6NL, VPS54, WDR26, WDR47, YAF2, YWHAG, YWHAQ, ZBTB10, ZBTB20, ZBTB34, ZC3H6, ZEB1, ZFAND3, ZFX, ZNF638, ZNF770
